Source: Rummagene, which extracts columns of genes from supplementary tables. Genes are given as human symbols even where the study used another organism, and not in the table's order.

Genes (35): DDX24, DDX54, DDX18, DHX37, DHX8, EEF2, EIF2B3, DHX33, EIF2B2, DNAJC1, DPAGT1, DTL, DHX16, DDX20, DNM2, DDX10, DDB1, EEF1G, DDX56, EIF2B5, DKC1, DUT, DDX47, DDX41, DHX15, DDX55, DDX49, EEF1A1, EIF2B4, DDX46, DDX21, EIF1AX, DHDDS, ECD, DDX42
Column: jcav15p1734s1.pdf-0-DCTN5

Genes (46): NFS1, NCAPG, LUC7L, MED22, NMD3, NAA10, MTBP, NEDD8, MED28, MEPCE, LSM7, NDC80, MASTL, NOC4L, LSM8, MCM3, MCM4, MYC, MCM7, NIP7, MED8, MED11, MED30, NACA, NEDD1, MCM5, LTO1, NOB1, NAPA, NLE1, MCM6, MCM2, MZT1, LSM4, MED14, LSM5, LSM6, MDN1, NCBP2, MAK16, NAA50, NIFK, NCBP1, MED6, MFAP1, NARS1
Column: jcav15p1734s1.pdf-1-LSM3

Genes (43): NOP58, PELP1, PLK1, NSF, NRF1, PCNA, PCID2, PHAX, OIP5, NVL, NUP93, ORC6, PMF1, POLD1, POLA2, PDRG1, NUF2, POLD3, PHB2, NOL6, ORC1, POLE, PNN, NUTF2, NUP88, NOP56, NUDT2, POLE2, NXF1, PDCD1, POLD2, NOP16, OGT, PFDN6, NUS1, PFDN2, PHB1, PAM16, NUP85, NSA2, PDCD2, PHF5A, NOP2
Column: jcav15p1734s1.pdf-2-NOL10

Genes (43): SF3B4, ZMAT5, SNAPC2, SMG1, SF3B6, SEC61G, SNAPC4, SBNO1, SAP30BP, SMC2, SMG5, SART3, SLU7, SMC1A, SNRNP70, SKP1, SMC4, SNAPC1, SLC39A7, SF3A2, SFPQ, SNRNP25, SAP18, SNRNP27, SF3B5, SMC3, SMU1, SDAD1, SF3B1, SCFD1, SMR3B, SF1, SNAPC3, SEC13, SNAPC5, SF3B2, SF3B3, SBDS, SDE2, SNRNP35, SF3A3, SF3A1, SEC61A1
Column: jcav15p1734s1.pdf-3-SACM1L

Genes (50): UBTF, WARS1, UBL5, TUBB, TUBGCP3, TXNL4A, UTP15, TRAPPC5, TRRAP, U2SURP, WDR82, URI1, UBA2, USP5, WDR46, UBE2I, TRMT112, U2AF2, WDR43, WDR77, VARS1, USPL1, WDR74, UTP4, UBA52, USP39, WDR75, UFD1, VCP, TRAPPC8, UTP20, TSR2, VPS28, TUBGCP2, UBA1, WDR5, UPF1, POLR1F, TTC27, VIRMA, TSR1, TUT1, USP36, WDR33, UPF2, WDR3, VPS25, WDR12, WDR70, TUBG1
Column: jcav15p1734s1.pdf-4-TRAPPC4

Genes (54): CDC7, SPC25, CDT1, ORC1, TICRR, NDC80, ORC6, RCC1, PLK1, CDCA8, CDC6, TONSL, NCAPG, SNRPA1, AURKB, TOP2A, CDK1, ESPL1, CENPK, MIS18A, POLR2H, GINS2, TIMELESS, LSM4, RAD51, PSMG3, DTL, GINS1, RRM2, EFTUD2, BUB1B, NUF2, MCM2, ACTL6A, SEC61A1, SBDS, SPC24, CDC45, BIRC5, MCM4, AURKA, MAD2L1, CCNA2, CDC20, KIF23, OIP5, POLE2, POLD1, PCNA, CHEK1, PRC1, KIF11, NUP85, MTBP
Column: jcav15p1734s1.pdf-5-Tag

Genes (57): RUVBL2, NOP2, POLA2, INCENP, PREB, POLE, WEE1, CPSF4, PSMA5, DHX37, PFDN6, DBR1, SLC39A7, PAFAH1B1, PDRG1, MASTL, LSM11, RPA3, ILF2, MCM5, ATP5MF, GINS3, RFC5, TOPBP1, BUB3, TUBG1, SNRPF, ANAPC11, SNRPC, GPS1, RUVBL1, CHAF1B, CPSF3, POLR2G, DKC1, MCM7, HAUS8, DDX56, GINS4, DONSON, ATP6V0B, VPS25, SPDL1, RAE1, PSMD3, THOC3, PSMB3, PABPN1, TUBB, TOMM40, SNRPB, COPZ1, ETF1, PSMB2, EEF1A1, DDX55, RFC2
Column: jcav15p1734s1.pdf-6-DTYMK

Genes (57): PAM16, LSM7, PSMD14, DDX49, RFC3, RPP40, MED8, PSMA7, NFS1, MCM3, MCM6, BANF1, PSMD11, LSM8, NOC4L, HAUS5, EIF6, SMG5, POP5, SEC13, CSE1L, CPSF1, LSM5, CDC123, POLR1C, BRIX1, NOP56, PSMA4, TRMT112, PSMB4, SNRNP70, POLR3K, ZNHIT2, CENPN, DPAGT1, SNRPD3, ATP6V1F, PSMB5, ARMC7, MMS22L, COPE, SF3B4, CNOT3, WDR74, EXOSC4, MZT1, PRIM1, SNRPD1, PRPF31, CENPW, CCT5, ERH, NAA10, RANGAP1, CFAP298, PFDN2, SS18L2
Column: jcav15p1734s1.pdf-7-DDX24

Genes (30): POLR2F, POLD2, HAUS7, PSMD8, EEF2, SF3A2, MYC, SEC61G, NUTF2, EIF3A, SMC2, PSMG4, YKT6, CENATAC, TUT1, CDK7, TIMM10, SMC4, KRT8, TIGD1, HSPE1, SNRPD2, HSPA5, RPP21, LRR1, POLR1B, HAUS1, IPO7, HYOU1, LTO1
Column: jcav15p1734s1.pdf-8-LSM2

Paper: PMC10869977
